Paper: PMC7870626 (part 6 of 7)
Gene lists read by software from the paper's tables and supplementary files (Rummagene). Names were converted to human gene symbols, whatever the organism studied; row order is not kept.

Column: 204_2020_2970_MOESM1_ESM.xlsx-cIII_Picoxystrobin-Gene_ID
Caption: Supplementary file1 (XLSX 16231 KB)
Genes (2110): HELLS PSME1 ASS1 PDHA1 MYO18A CTSL HPN DOCK2 SYPL1 PIH1D1 SRSF9 CENPW KAT6B MTAP PTK2B AKT1 PRDM10 ZWILCH G6PD MKI67 MTA1 POMZP3 SLC35F2 SPTAN1 CPSF4 ABCA6 STK25 MITF BLMH OGA GREB1 MUC20 MED21 CDCA4 KIF14 SNX13 ATF4 HMG20B OTX2 PLA2G15 TPM1 DNAJB6 MAP4K4 LMNA HSPD1 SMAD1 IDI1 PRKAG2 RHOB HTATSF1 TIMM23B NRXN1 SUCLA2 CCNG2 ACSL1 H2AC6 TMEM167A PCDHA9 GNAI3 TPD52L2 SDK2 BAG3 WASHC5 NHLH1 BANF1 HOMER1 CTSD MORN2 MSMO1 SMAD5 NR2F6 GTF2H2C NR5A1 GSK3B HIKESHI NDUFA13 YIPF5 AHCY TSPAN3 ENDOG BRPF3 WNT5A CDK1 LPCAT1 SACK1D PCBD1 DACH1 ROCK1 TUBB3 DDIT3 FIRRM MRPL12 GNAQ H2AX STEAP1 CRY1 FOLH1 ST3GAL5 ACADM ZFAND2A CDC25B PDHB PPM1B FSTL1 CCT7 IFRD2 CDCA7 STIMATE PSMD9 S100A13 BRIP1 SLC17A6 KCTD5 NOTCH3 NAT1 GAA ILF2 MRE11 PSMB3 TIMP2 NCAM1 WDTC1 ZNF469 SEC11A RRM1 PPM1E RAD51C ASGR1 PEBP1 INHBE C2CD5 BCL2L13 SPEN SSB NEIL3 GINS2 PRKDC CASC3 BUB1 XBP1 TUBB2A BBS10 IKBIP SOCS2 LRPAP1 ZNF367 HEXB CBR1 CYP2C9 MACF1 RPS7 MRPS16 PIGB RALA H2BC21 GLUD1 FCER1G KDM3A KIF18B TPPP3 RPS10 PAICS PUS1 ARF4 TERT GPATCH8 FBXO22 SOCS1 NEFL KNL1 XPNPEP1 KRT6A IGFBP2 PLK1 SLC27A1 ME1 B3GAT1 APOE KNSTRN TXNIP EVL SOX9 FAM20B EXO1 APTX TENT4A S100A2 PGA5 DDIAS ETF1 USO1 ZNF41 GLDC CHRNA4 B2M IDE OPN3 ANXA8L1 FOSL1 PTPRF FN1 PIN1 PPCS GABBR1 DMRTA1 PRKCB METTL2A PAX3 RASSF1 BNIP3 CCND1 FGF2 PAF1 RPL27 RAD21 CD58 SOD2 PRR11 GCLC POLR2K ACOX1 PDE4C UBE2G1 NUP50 POU4F2 SNAP25 KLF6 PGK1 PARK7 PSMA1 UBE2A SMC4 BMF ZDHHC6 H2BC9 RAD54L AP3M1 EXT1 GUCY1B1 DUSP6 NME2 NME1 KRT18 BRMS1L TP53BP2 NNT DCX EIF2S1 CHMP2B ATP5F1B BIRC6 KHDRBS3 FAIM ABCG1 ERO1A ACTA2 CENPH SLIT2 WDR12 CHN1 TM2D2 MEST CHST11 PSAT1 STXBP1 PPP1CC PLIN2 NPTX2 CDKN3 NUP85 F2R CASP7 LEF1 GAPDH SMAD4 IER2 EIF1 ID1 PLGLB2 CYBRD1 PECR ZNF114 HSF1 H3C10 MLLT11 CXCL12 CLK2 CD4 TGFB3 MAPK3 HBA2 PFKFB4 RRAGA EIF3K TRAK2 CD320 STAP2 KCNK1 CDK4 ADAT1 ZNF180 HSP90B1 IFITM2 PSEN1 HES1 CLEC4A JUN DPM2 GLUL AHSA1 GRIN2C RPL32 MYBL1 FBXO7 RFX5 KDM5B NOLC1 AEN PMVK TIMM17B HYOU1 FOXO3 OXSR1 LAMC2 SLBP ATF5 SKP1 ATP5F1C ABCC1 POLE3 AR RPS13 TP53 RBX1 KIF23 STXBP2 ENC1 PDHX ABCC4 SNRPB PSIP1 CDC6 TMEM50A RPS5 MAP1LC3B UBE2J1 METRN SLC1A2 YME1L1 MSI2 TRIM13 VWF MRPL14 PDIA6 PDIA5 EXOG SRSF7 TUBB4B FURIN CYC1 PLS1 BEX3 ADO ATP11C NCK1 ORC6 CCNG1 TFAP2A UBE2L6 NUDT9 DUSP14 FAM13A MED1 CAB39 MAPKAPK5 MED24 PPP1R17 MDH1 MANF MICALL1 KIT RRS1 NRCAM HACD3 PLEKHM1 MYO10 SHB SGCE PRKCD SEMA4B STAT3 CDC26 HLA-E CHRNB2 UBE3C COL1A1 RPL26 SYN1 HSPB1 TIMELESS VDAC2 ZNF318 FCHO1 H2AZ1 GGCX EMG1 CEP55 SEPTIN5 DAAM1 CXCR4 TAF7 GOT1 KCTD9 PPM1D EIF4B DCTD ARNT2 KIF18A SLC5A6 RRM2 COL1A2 TCERG1 RGS2 GNB5 RAN SYNGR3 ST3GAL1 H2BC12 MYCBP2 CEBPA IRF1 SRSF2 ELP1 BID SLC11A2 NOL3 TGFBR2 GNMT NPTX1 LIMS4 DRD2 TRIB1 NRAS EMX1 THEM4 SEMA6A NDUFV3 SLITRK1 MRPS23 PGF CTSS CERT1 SKIC8 COPA XIAP ATF6 POP4 KRT17 DHCR7 ATP2C1 HMGCR PFAS LPGAT1 BRD3 RPL29 NFIL3 TGFB2 MAP2K4 NCEH1 ADAM10 HSD17B10 RSU1 PPARD REL RPL15 UCHL1 MAD2L1 EEF2 ARIH2 SMARCC1 TUBB2B SH3BGRL3 LAGE3 CDCA5 UBQLN2 PPIE HSF2 USP6NL TIMM22 NISCH PIK3C3 SEL1L AARS1 YKT6 NUP93 LOXL1 GMNN PRUNE1 ALDH3A2 STIL NVL RALGDS PHKB VPS4B CEBPZ PRKAA1 UBA3 GEMIN5 FOXJ3 RAB4A MAPK14 CYB561 FLNA CDKN1B ARPC3 GPS1 DUSP22 ACBD3 GLOD4 NSA2 NR2F2 PSMD2 ACTN1 AIFM1 CIB1 CTPS1 AMY1A E2F8 CHMP6 KITLG IKBKG ZNF217 PCNA GLI3 SIRT3 CREM H3C4 MND1 CHEK1 RFC4 MRPL19 ITFG1 MALT1 FKBP1A SLC25A4 RUFY3 BAAT GSTA4 FSD1 GSTZ1 FAS SDC1 MOK PDGFB SESN2 TUBA1A NDRG1 GINS1 MBTPS1 VAV3 PPARGC1A AKR1B10 PIK3CA CCDC92 NAIP MVP SLC6A8 RAB21 NAV1 TUBA1B CCNE2 GNAI1 IARS2 CGRRF1 ACTL6A CAMSAP2 ECD UBE2C SMC1A LSS TRPV1 ALDH2 RPL17 SRSF10 NRG1 IRS1 GTF2A2 USP54 FHL2 PTK2 SMARCA5 TUT7 EPS15 TYMS CHAC1 ISL1 EPHA3 CCT6A TFDP1 ATP1A1 DNMT1 PSMF1 H2BC15 SPAG7 ASCC3 EBF3 AURKA CDK5R1 MCM7 MYC ATAD2 RNF167 PTX3 DTL HMOX1 PTPRK ACLY ACAA1 PKIG VEGFA ITGB1 P4HB SYNE2 GDI2 HERC5 MCM4 PTPN12 EPHX2 RPL13A TJP1 ACTN2 ALDH9A1 NUF2 TXNDC9 EIF3D NFKBIE CKS1B MAPKAPK3 RRP12 DSC3 AURKB ATP11B CIAPIN1 LAP3 NPRL2 LMNB1 NOS3 ARHGEF9 ITGA4 C2CD2 CANX PLOD3 DEK CSNK1E ITPKC ATF6B ARID4B TRIP13 SPCS2 RAC1 SPC25 TOPORS PPARA FUT4 CRELD2 RAPGEF2 HNRNPM RPAP3 PSMA4 ZNF586 HS6ST2 ZNG1A HECTD2 TIPIN TWF2 PSMB6 ASPM ISG15 GPC1 RAB1A ARID5B DDC OIP5 ROBO1 GGT5 FANCI KRT81 CASK KIF13A PIK3C2A NUCB2 TRAM1 H2BC3 CASP10 SLC71A1 SAT1 PINK1 BZW2 GRIK5 ARIH1 DEPDC1 PLAGL1 PSRC1 TPI1 H2BC5 ECI1 RIPK1 EIF3E TP53I3 PTEN ACP1 SNRPG MRPL37 GDPD3 VAMP7 RPL24 CDH7 ATIC GATA2 MDH2 COPS7A VGLL4 CREBRF LSM1 RBM20 PIK3R3 DECR1 GDF15 ELAC2 POLR2H MAP1B CTSB PRKACB RPS27A TSEN2 WARS1 ASF1A H2AC15 ESPL1 CDH11 APP TMED10 PFKP SMIM15 CHP1 IQGAP1 PSPC1 GNPDA1 OAZ1 PMAIP1 E2F7 SPTLC1 POLB PSMD10 NHP2 ME2 ATG4C POU4F1 TXNRD2 HIF1A CCNB1 MEF2C PIP4K2B CCNH CYP11B2 NUP37 GRB14 CDH10 H3C2 B4GALT5 SYT1 LSM5 GTF2E2 NOP58 NANOG KARS1 RAB31 TMED7 LMOD1 DEPDC1B PVR TNFAIP8 DNAJB14 ARHGAP8 RPL36 C1QBP RASA1 PIK3R4 OPHN1 POLR2I PITPNA ENOPH1 TUBB6 FIS1 CALCOCO1 DBF4 EPHX1 GET1 MCM2 ATMIN CYP51A1 H2AC11 MAPK12 TCTA BLVRA CASP3 RBKS POLR1C PARP1 AOPEP ATP6V1B2 PLK3 RPL7L1 NOP56 PPP2R3C TSG101 ETV1 SAMHD1 DDIT4 EEF2K SUMF1 NFKBIB RGPD2 TATDN2 MMADHC UBR7 PSMC6 TIAM1 SMC2 CTHRC1 RPL39L HSPA13 FEN1 DDR1 STMN2 CYP26B1 RRP8 PPP2R5A ATG3 SLC35A1 BCL2L2 STX1A KCNF1 TIPARP DNM1 POR IFITM1 SENP6 SELENOS CDC45 COL4A1 ACAT2 SYTL1 GALE SLC37A4 HES5 RPL28 RNPS1 RMI1 ASAH1 SUMO1 DNAJB4 COX8A POC1B-GALNT4 TAPBP IGHMBP2 RFC5 NIT1 BTK TLK2 EOMES B4GAT1 CDK19 CYP2D6 ATP5MK OSTC DUSP1 PDE1A NR1H3 SCRN1 WIPF2 SMARCD2 IFNAR1 ABCB6 ANKRD36B CALM1 BTG2 PGRMC1 PPOX LAT KLHL9 GINS3 UBE2T DLGAP5 ACADL PNKP BIRC5 DDB2 CDT1 CRISP3 TNFRSF10B PPP2R5E RTN4IP1 INPP1 GAGE2A SCAND1 TM9SF2 PSMA7 DPY30 DNAJA3 PPA1 GNS GNAI2 TM9SF3 BCAS2 TAF9 GOLGA2 AIFM2 OXCT1 GUCY1A1 PUF60 HSPA1B NDUFB3 NUDT21 SLC27A3 ORMDL2 DHDDS HDAC2 PPP1R15A BLTP2 GGH ZNF260 SNCA GLB1 HEATR1 RABGGTB CNOT4 INPP4B ICE1 USP18 POLE2 SUV39H1 CAPN1 SST CDC20 EIF1AX PFKL EPHB2 LSM2 PCLAF AP2M1 DIPK1A CREB1 ARHGAP1 PSMD14 AMER1 ELAVL1 CCNC HSD17B11 DFFA IGF2R NES GARRE1 SNX11 ZW10 FKBP4 HOMER2 SERPINE2 KRT19 NR1D1 IGF2BP2 SOD1 PHLDA3 SACM1L MRPS2 ASNS BTN3A2 DNM1L H2AC19 CRKL DUSP4 IL13RA1 NCK2 MRPL13 ITPR2 EPB41L2 ID2 PRKAB1 DCP1B CTNND1 UQCRQ USP14 MRPS6 ZNF587 ADH5 DHX29 IKBKB NT5DC2 GFOD1 DDX10 GIN1 GABARAPL1 PRL SULF1 ZNF555 ANXA7 MCUR1 NFKB2 TTC4 SSR1 CDK2 NEUROD1 LRP10 TSKU EBF1 P4HTM ABHD4 CSNK2A2 EN1 TMEM128 MCL1 CBLB MDK HCK WFS1 UBE2K KLHL24 PARP2 CDK7 HAT1 DYNLL1 PCCB TST DPH2 VPS72 BZW1 RELN PSME3 KIF11 DCK NRIP1 P4HA2 XPO7 RB1 CTH TP53BP1 ARL1 OST4 CKS2 NQO1 CDC42 PEX3 AKAP8 MCM6 GSDMB ITGB1BP1 CPOX TPRKB AMDHD2 ADGRE5 PIK3C2B MRPS17 GOLT1B PBK MSH2 COXFA4 RELA LYRM1 SEC23A RPS2 DFFB PAK4 FTH1 IL4R ORC1 MRPL3 COPZ1 PACSIN3 ZMYM2 E2F1 PRKAR1A CD55 APPBP2 EGR1 RBM12B GADD45A TRAP1 RAD9A RNF121 GPHRB PAPSS1 MEX3B COG4 SLC47A1 GPI RNASEH2A CREBBP SELENOW GEN1 SNX7 WIPI1 JKAMP OTUD7B BUB1B KYAT3 CEP57 IKZF1 VKORC1 NFATC3 BRD2 NFKBIA RNASE4 KLF5 GABRB3 SEMA3A ETNK1 ARL4D FERMT2 COG2 DNAJB9 DBNDD2 GRM4 BRCA1 GRN BECN1 COPB2 DERA RNH1 HSPA6 EZH2 RPS27L TXLNA STUB1 CEBPD COASY MSRA GFUS NPDC1 CHERP PRELID3B PROS1 NFKB1 STX4 EIF4G1 DNTTIP2 NAA20 SOX4 RHEB LRRFIP2 TSPAN1 CDK6 GRWD1 PHLDA1 UEVLD RAC2 PSMD12 VAMP2 COA6 TBP TACC3 CCDC86 KCNQ2 ZP3 MT1X C1S GIMAP8 PDCD6IP RWDD4 NENF ANLN MAFG JUNB TRAM2 EMX2 RFNG SULT1C2 MOB1A GSTM1 NOTCH2 SLC2A14 DPP10 MRPL15 PSMD3 PAFAH1B3 MTR PSENEN THAP11 NFKBIZ RUVBL1 APOC1 RBFOX3 CMSS1 MAPK9 VIM TRUB2 EXOSC5 PCM1 CDCA8 HPRT1 POP5 ATRX COQ5 SEPHS2 CAST CFL2 MT2A DHX15 NGRN CS INSM1 PPM1L CIAO3 BCL3 TRAPPC3 MYL4 NOC3L MBD4 H1-2 STAT1 FKBP14 SESN1 MT-ND6 LDHA NPC1 MCM3 MPC2 EED TMBIM6 CCNA2 ZRANB2 CTNNB1 UBE2Q2 TMED2 ITGAE PYGL CARS1 WASHC4 BCL2L1 DYNLT3 ARRDC4 NFE2L2 PHF5A RAD51AP1 CNN3 PSMD4 HSP90AA1 CEBPB RPL11 SLK ZFAND1 ADAM12 ATP6V0B PUS7 SEC62 GADD45B SRD5A1 NCAPG RPS18 CASP9 GNB3 CHMP4A CANT1 TRAF1 PPP2R1A DCUN1D4 AMY2B PRC1 CLPX HSPE1 RAD50 GPX1 ORMDL3 RSL24D1 DMTF1 RPIA RACGAP1 CTCF SCARB1 GRIA2 SLC39A10 CLSTN1 PSMC3 RBM6 AP2B1 SHC1 PRKAG1 FZD2 PLXDC2 PRPF4 PMM2 UNC50 ONECUT1 ETFB SPRED2 DHRS7 MAN2B1 EFCAB14 RTN2 SLC25A46 FASTKD5 IER3 CDK13 KIF15 AKR1C3 HMGA2 CNDP2 LRCH4 STOML2 USP22 MELK IGF1 NR3C1 GCLM SLC18A2 SULT1A1 TFAM POPDC3 RPS20 LDLR NEFH ARFIP2 RNF145 USP1 XRCC5 GJA1 CDC25A TIMM9 RHOA BNIP3L TCEAL9 SQSTM1 LUM L1CAM MAGI1 INTS3 PPIA SUZ12 PDK4 FBXO21 RNF19B CIAO2B CDC7 BAX DAPK1 TALDO1 MNAT1 WASF3 STAR PSMG1 MTF1 UFM1 CIAO2A CDC16 EEF1G TMCO1 DYRK3 MAST2 PSMD8 IPO13 NEUROG2 MORF4L1 IFITM3 KIAA0753 NFE2L3 NEK2 KHDC4 MAPKAPK2 RPL35 LPAR2 GNA11 MAT2A POLR2E TGFB1 EAPP RPL3 SPR RPA2 CES2 RPL22 CCDC85B LRP1 AMZ2 VDAC1 TPR LILRA6 SYT8 OXA1L PLCB3 TMEM97 MAPK13 TCF4 MDM2 C5 CCND2 FPGT KIF20A DLG4 AIF1 DAG1 CLIC4 TIGAR PSMC1 PRR7 ECH1 CISD1 GRB10 FLAD1 RRM2B KIF5C CLK1 ATP6V1F BBC3 CNPY3 ZNF682 ANP32E PRKCZ GSTM3 NET1 DMAC2L PHKA1 GPX4 IARS1 SLC25A27 HJURP ATP6V1D TOR1A LBR FAM174A ZNG1E SCP2 ZNG1F KDELR2 NUP62 ZEB2 CSRNP1 TPX2 VPS28 APBB2 CCNB2 SRP9 ASB3 MCOLN1 RPP38 PAIP1 MSH6 EDEM1 HSPA2 NPEPL1 CDCA3 PSEN2 CASP2 TLCD3A GGT1 SGPP1 TPBG ARPP19 NIPSNAP3A CENPF CNKSR3 RPN1 VPS37B SH3GLB1 KCNJ8 KAT6A ANO10 MED12 IPO5 NR4A2 ALAS1 CAT AMY2A DCC AATF PRAF2 CORO1A DHFR ADAM8 CSNK1D AKR1B1 H2BC13 H1-4 ORC4 ACTA1 CALR GADD45G CITED2 HSPA5 IRF7 TIMP1 ILK VBP1 HSPA4 SNAI2 SLC25A6 RPL7A CACNA1A PHLDB2 MAPK1IP1L ERBB3 UBE2V2 PCDH8 DENND3 PRKAB2 CHUK DLD CLDN5 SMARCA4 TUBA1C CCT5 IFRD1 GUSB CCP110 CREG1 CSNK1A1 NOTCH1 PWP1 ANKRD26 ABCB1 IDH3A RBM15B CYP2C19 NUSAP1 ATP6V0E1 RPS25 CD24 SCARA3 ABCB10 EEA1 LIG1 COL4A2 RPSA BCAT2 NR2F1 RANBP2 ENO2 IFI44L TMEM190 LGMN SMC3 GTPBP8 HSPG2 OLFML2B INA CIRBP TXNL4B SMNDC1 FOXO4 TOMM34 CTTN TSC22D3 MPZL1 PIGF ANXA2 BAD HDGFL3 APEX1 ZNF395 FAH TBC1D31 JAK1 NIPSNAP1 PANK3 CYP39A1 BDNF FAT1 ANKRD10 MTMR2 ATP1B1 ELOC GRIN2D ABCF3 SLC2A3 TRIB3 PEG10 SRM HAUS1 NUP107 GAP43 LSM6 BCL2L11 ABHD6 FBXO5 SLC2A1 CIT SRXN1 PAXIP1 NGFR G3BP1 VAT1 TTK SNURF CHEK2 DUSP3 CRYZ S100A4 MAP1LC3A CHAC2 MRPL40 PLA2G7 TMEM65 FDFT1 SLC25A5 CCNF PTTG1 LYAR ALDOC NAMPT ADCY1 MORF4L2 FSAF1 NNMT PRKX ARNT IGF1R PRDX1 RAB6C LIPA IFNGR1 NR1H2 SNX6 BPHL ACADVL MKNK1 CTNNAL1 GALNT3 FIG4 SYT4 EPHA7 H2AZ2 SMAD3 SLC35A3 SEPTIN10 PTPN1 SLC1A3 MYB EXTL1 SRPX CALU PLEKHJ1 MAP2 JAK2 IFI6 SATB1 RBM34 TIMMDC1 ZNF274 SPOPL CXCL5 CRK XRN2 PRKG1 SGCB RPL19 UBE3B TNC ACAT1 ZBTB21 SLC1A4 TK1 NCAPH ELMOD1 ARHGEF12 TCEA2 CENPA RARA SHCBP1 DLL1 TARBP1 SOS1 TXNRD1 B3GALT6 TEX10 GSTM2 MTHFD1 MT1G DDX42 RPS6 SPAG5 FTL HSPBAP1 CSK RPS3 PAPOLA CRIM1 ERO1B DAD1 STAT5B FGF7 COX6B1 BLCAP REEP5 TMEM109 ELAVL3 SDHB MPDZ EIF2S2 KTN1 NUDCD3 ALDH8A1 CENPE TESK1 B4GALT2 MAP2K5 SCCPDH VRK1 PXMP2 JMJD6 RNMT HDAC6 MYL1 DAXX PTPN6 ZWINT GNB1 ENOSF1 RPP40 ITGAV RPL4 HDAC9 HADH H2AC8 COL16A1 MTF2 CPNE3 EIF2B1 GSTP1 FGFR2 SRP72 ACHE FRS2 MBNL2 AKR7A2 PPP2CA PRDX2 MIF VEGFD MAFF PAK1 NSDHL SERTAD1 COIL CTTNBP2 GABPB1 NCBP1 CLTC ABCC5 PRMT5 GBF1 FPGS H1-0 AGL HEBP1 MYBL2 HSPA8 AKAP8L ZMIZ1 LRRC41 KAT2B TCTN1 CCN2 TMEM185A DLL4 CDKN1A P2RX3 TOP2A FGF8 GXYLT1 DNAJC15 HEXA TMEM126A ALDH7A1 CAPS TERF2IP SGK2 TUBG1 CHIC2 WDR43 SLC5A5 G3BP2 ST7 RAB11FIP2 PSME2 STK10 LYPLA1 ISOC1 SSBP2 DRAP1 PRKACA ETFA TCEAL4 UGDH FLRT2 SNRPD3 MARCKS SEMA6D ATF1 BCL2 MTFR1 SLC25A13 UTP14A FASN MUC1 STAT4 SKIC2 RTKN HERPUD1 KIF2C BSCL2 SLC38A1 ZNF165 CDH2 CDK5 VAPB COL11A1 IFI27 FKBP5 RPL8 COPS5 GAS2 GNA15 POLG2 PLRG1 SLC25A14 GSTO1 RGPD1 IFIT1 UBB RAI14 UBA52 HSP90AB1 ACD KEAP1 SKA1 TLE1 SCN3A KIFBP KLHL21 TBPL1 SPTLC2 C6orf62 SMAP1 PFN1 BIRC2 EP300 NDUFA1 ALG8 NOL11 PCDHA1 GTF2H2 TMEM14C TAGLN CARD8 GNAS C1orf162 CNPY2 KIF4A MAP6 NUDT5 PIERCE1 AMH PAFAH1B1 GLRX ATAD5 SLC7A5 RAE1 CYP2E1 PLSCR1 ZBTB35 FBXL12 KLHDC2 ZNF451 TBC1D9B NDUFV2 WDR7 LEPROTL1 SEMA5A BLOC1S2 EIF4EBP1 PHGDH STAMBP TM7SF3 USP7 TXNDC5 NUP133 RECQL EI24 EIF3A MMP2 EBNA1BP2 COL5A1 ANXA5 OLIG2 SMIM19 UHRF1 WDR3 ITPR1 TTC17 TNFRSF21 LRRC34 HMMR PPP1CB UQCRC1 ATG12 KDM5A BLVRB FDPS UNKL ICMT HADHA RNPC3 SLC2A6 GSN NAA50 HS2ST1 NLRC5 CCL2 AASDHPPT GMIP HK1 PDS5A BCL7B SLC17A7 TSPAN6 NUP88 ARSG CENPK ARHGEF2 CCND3 FZD1 NMT1 EPRS1 RPLP0 ATP6AP1 PAX6 SLC6A3 RFC2 CARMIL1 TRIAP1 CALM3 COL2A1 MPO ZBTB41 UQCRFS1 MLEC HSD17B8 MRPL58 CNTN1 NCAN BCAT1 TOMM70 DCTN6 RPL6 CPS1 CHKA PSAP CEL TRAF6 PLP2 CAMK2B CLU EIF3C PGM3 C1D CENPU SUPV3L1 HSPA9 AK3 MYLK SCOC NRF1 SLC30A1 PGM1 FBL ANGPTL2 ZNF420 ELOVL6 TOPBP1 GSR YTHDF1 PI4KA EFNA1 PECAM1 MBOAT7 NOSIP DNMT3A PIK3R1 FYN RUMY1 SLC3A2 ATRAID LAMP1 FEZ2 PLSCR3 MAPT PPIL1 CBX4 ABCF1 BDH1 COQ8A ABL1 PRDX3 RRP1B MRPL53 MTHFD2 TRIM2 RPL9 C1QB ADORA2A GSK3A YWHAZ PYCR1 FAM229B ADGRG1 ARHGAP9 ABCC2 RXYLT1 MRPL36 GPHRA ZDHHC16 TNIP1 STRBP RBP1 ETS1 CLTB CRTAP TOMM20 MINDY1 FBXO11 ADSL ASF1B DSG2 COMT SYP IGFBP4 EXOSC8 ALDOA RUMY3 EEF1B2 NCOA3 TBX2 MSL2 SRSF1 INSIG1 RAB27A TNFRSF1B MAP3K4 MBNL1 TES SIX3 BTG3 RFC3 PRKN SPDEF EBP STMN1 ESR2 SLC35B1 NUS1 TF PGA3 SLC35A5 HCST NFATC4 SNRPA CRABP2 NTRK1 HLA-A RPA3 H3C3 IFI44 TMX1 RPL36A ATP5PF HNRNPF MCM10 HMGCS1 DNA2 GMPR2 DLAT HAPSTR1 MAPK1 SLC75A1 NSG1 H2BC14 ZNF589 CEMIP2 SGO2 CETN3 PCMT1 DDX60 YWHAB ADI1 MYL12A TGOLN2 NCAPD2 F3 TCFL5 SCYL3 SIX1 NFYB XPC CYCS PGAM1 ABCA1 DUSP11 HMBS EXOSC4 ATM PIGP APLP1

Column: 204_2020_2970_MOESM1_ESM.xlsx-cIII_Pyraclostrobin-Gene_ID
Caption: Supplementary file1 (XLSX 16231 KB)
Genes (2466): DPH2 RAPGEF2 DAD1 WFS1 NOD2 NLGN1 PRC1 CHAT CAB39 TUBB3 DAG1 MMADHC TUBB4B NSDHL IGL HOMER1 SLC47A1 DNAJB4 SULT2A1 RRP12 WDR7 ORC6 TXNIP MRPS17 OLIG2 PARK7 PSMD14 HK1 CALR SMC3 KCNJ8 FTH1 TLK2 ACADL EPHX1 APOE CDK5R1 PGK1 SYPL1 PTGS1 SYT1 PROS1 NLRC5 CENPU SAMHD1 NME1 ATAD5 PDE1A CCND1 COIL C2CD2L CCL5 ITGAV IGK SFTPA1 HSD17B10 KRT19 AXL CYP51A1 EAPP EP300 COX6B1 DUSP3 TENT4A MYH11 ZWILCH TIMP3 BZW1 RPS2 RAN PRUNE1 GDI2 TSPAN3 CASP1 FBXO32 RPSA RELA PCM1 ZNF114 AKR1B10 YIPF5 APTX CCNG1 BDH1 BUB1B PIH1D1 TPM1 NCAPG TLE1 NR1H2 RPS7 METRN ALDOC UNKL GNPDA1 JUNB TNFRSF10B THY1 PAPOLA CALM1 H3C2 APPBP2 ITPR1 PLA2G7 FPGS TPD52L2 DDIT4 CYP3A5 MRPL3 GSTP1 IGHMBP2 GLB1 CHERP DSC3 ACADM CDCA5 CTTN ATP5F1B APLP1 POLE3 CST1 TRIM13 MYO10 ITGAE SSR1 RFX5 PPP2R5A CD19 PLXDC2 DAXX XPC ME1 CDC7 YTHDF1 RAB11FIP2 PPP2R3C KCNQ2 NPRL2 EFCAB14 FAM229B CYP11B2 PLOD3 TP53 ATIC SLC2A1 TNFRSF1B PRKCZ IFITM2 CCT6A PCBD1 DNMT3A MTA1 MFAP5 CSNK1D NFKB1 SMARCA5 TNFAIP3 CRTAP C1orf162 ATG12 APBA1 ANKRD10 CARMIL1 SLC25A5 NHP2 PPA1 PEBP1 TOMM34 BBS10 CNDP2 PAFAH1B1 TMEM167A FHL2 EFNA1 SLITRK1 JUN NANOG RECQL PLS1 APEX1 EPSTI1 CES2 HMMR GAGE12F PRKN CDC25A PCDHA9 DUSP4 TRAM1 RFNG ZBTB21 ILK COPS5 MANF TIMMDC1 TEX10 AKR1B1 ZBTB35 SRGN ZNF395 NFYB FEN1 EIF1 MSL2 CDCA3 HOXD4 UNC50 MRPL14 SGPP1 LIG1 CKS2 EPB41L2 SNAP25 HAPSTR1 AKT1 SNX13 MAP2K4 MAP7 NFATC3 CANX MAPK12 BLTP2 BRIP1 KCNG1 MUC1 COL5A1 RPL24 SESN1 NAV1 GTF2H2 CHN1 XPNPEP1 GPX4 H3C3 EED PPBP MUC20 KIF2C CRIM1 KIF15 GSTM1 GRIK5 EIF2S1 ACLY PSMA7 HSF1 PPM1B DENND3 NUDT21 DFFA STX4 NAT1 MSMO1 CRISP3 TRIAP1 SCN3A ZNF367 BLOC1S2 POLR2E EBP PRMT5 DLG4 TOR1A SERTAD1 RSL24D1 PDK4 TYMS CDK4 KDELR2 SMAD4 FZD7 WDR43 SPEN RPS6 CEP57 NR2F2 IRF1 MLLT11 TCTN1 AMHR2 RMI1 TSPAN6 POR MAGEA3 MORF4L1 PRSS2 SLC25A27 H2BC5 STC2 ACOX1 PSME1 TBC1D31 BCL2L1 RRAGA CNKSR3 MALT1 MKI67 DPPA5 ASGR1 IFRD2 ATRX DYNLT3 CHMP4C FANCI ABCC4 RASSF1 RUMY2 KRT6A MT2A PPP1CB CYB561 CCP110 SRSF7 IRAG1 KIF18B NOTCH1 SACK1D PLRG1 TMEM97 PSRC1 MEST PCDHA1 FYN ATP6V1B2 STAT5B ARHGAP1 UGT1A7 B3GALT6 CALCOCO1 LRP10 MT1G IER3 PUS1 GDF15 SLC2A2 PIK3R4 ID1 SLC27A3 CYTIP PTEN HERC5 MRPL13 KCNK9 PSAP CYTH1 NGFR MCUR1 BAD ORMDL2 CCN1 H2AZ1 EIF3C AP3M1 ABCF1 CD74 HDAC9 TMEM50A ROBO1 TLR1 SLC2A14 ORMDL3 DBF4 RBP1 DNTTIP2 ECSCR ADAM10 RAB31 HPRT1 AHCY HMGCS1 SPTLC2 UBE3C TM2D2 CD24 SYTL1 RPL39L SST CGRRF1 ASS1 SLC35A3 AMY2B IFNG SPAG4 GINS2 RBX1 TOMM70 BCL7B SOS1 TRPC6 EBF1 OXA1L DNAJB2 STAT1 GRIA3 MICALL1 ARL1 HNRNPM IFIT3 GEMIN5 COPA INHBA PRDX3 SLC26A2 EEF1B2 MPO CSTA SUPV3L1 RNF145 BTN3A2 ATMIN NDUFB3 SELENOS RPL27 H2BC12 TMEM185A SMIM19 DHDDS ASCC3 SUZ12 SUCLA2 EXTL1 MED21 HSPA8 PPP2R5E ELAVL1 ABCB10 SERPINA9 PECR MAPK14 NOL3 CAPN1 SCOC PMVK TXNRD1 AGR3 ATP6AP1 CEMIP2 COL15A1 ST7 ACP1 SEPHS2 AP2M1 NEFH ACSL1 NR4A2 NDUFA13 CENPW MPZL1 ABCC1 DENND4B PTGFR FAM13A SHC1 HMGA2 KIF14 TRAPPC3 NOC3L MYLK CHAC1 TCFL5 POU4F1 PYCR1 HJURP TIPIN NRF1 LBR LMO3 BLVRA MTFR1 BRD2 NCF4 POP5 ZNF41 NR1H4 GINS1 CASP7 USP54 DEK FIBIN H2BC15 RAC1 AMY2A CXCL5 PYGL TMED2 GCLM VEGFD SMC1A TRIM2 HSPG2 EXOG SMARCC1 CTCF CLIC4 COL11A1 AOPEP CNN1 HLA-DQB1 CTSD PDGFB EN1 UEVLD WDTC1 EZH2 FOXJ3 GTF2H2C CCT7 SLA NUF2 FCGR1A DUSP11 SIRT3 SEPTIN5 ZNF420 CCL20 AIF1 BLVRB GSDMB DHRS7 ABCA6 CARD8 ACAA1 SNX11 LSM6 RWDD4 HTRA1 RB1 PARP2 TNFSF13B PWP1 PSMB6 CD80 SKIC8 GAA KCNQ3 NET1 FGF8 TUBA1A ARRDC4 CDKN1A TSC22D3 GMIP HAUS1 MAOA TFAP2A AP1M2 TGFB3 MAP6 ARHGAP8 USP1 H2AC15 SLC38A1 BCAS2 TCEA2 H2AC6 RPL17 C1QBP NCEH1 VGLL4 FGF18 IFI44 VAPB WASHC4 H2BC1 CSK ARID5B CTHRC1 SUV39H1 COL5A2 SMNDC1 CYP2E1 SLC17A8 MRPL37 NGRN ALDOA PVR LRPAP1 MT1X COL1A1 UGDH NFKBIB GSTA2 KAT6B E2F7 MARCKS PALMD COPS7A BCL2A1 PPIE RTKN THAP11 CRKL LPCAT1 CALU DAZL MYCBP2 CD69 SPANXB1 SDHB ARFIP2 HERPUD1 GADD45A STXBP2 FKBP14 GLI1 DSP LYAR HOMER2 GNB5 GRIA2 HBA1 SLC25A46 KIF4A CDC26 ITGB1 NRIP1 GAGE2D RALGDS PGA3 TST CHKA TPRKB NFKB2 RTN4IP1 TRIP13 B3GNT2 TBPL1 STIL TMED7 RHOV EPRS1 SCCPDH UQCRC1 TP53BP1 HEXA OXCT1 NT5DC2 CYP11A1 F3 ADH5 MOB1A ENDOG FOSB MYB EPHB6 CEBPB PSEN2 SDC4 DUSP22 UBA52 RALA SPC25 ESRP1 NUP93 CDC6 IGF1 FIS1 SMC2 SACM1L RHOA IFIT1 MRPL36 SLCO1B1 AASDHPPT TP53BP2 TNFAIP8 HEBP1 CRABP2 ASPM TAF7 CSF1R HSD17B11 SRSF1 RAD9A MCM6 PSMD3 LAGE3 ATP6V0E1 DCTN6 IKBKG PHLDB2 ADAT1 SLC39A10 HBA2 PDS5A CFL2 ALDH2 FAT1 RFC4 SOD1 BSCL2 PLGLB2 TUBA1C MND1 SEPTIN10 DYNLL1 IFI27 CIAO2B PDHB RNF121 SLC1A3 NEK2 GLI3 RPL22 SPTAN1 FCHO1 GSTO1 CPS1 NR2F1 F2RL2 DAAM1 OIP5 GLRX PSMC3 MAPK9 RXYLT1 BBC3 GBF1 CTSL RPL8 C1S MTR FOXO3 INSM1 CCNA2 MRPS23 SYN1 CD36 AREG PFAS ARPC3 TCERG1 NMT1 TNFSF12 GMPR2 NFATC4 CCDC80 IDH3A TNC IGF2R MAPK13 HELLS DSG3 HSF2 KLF6 F2R CCL4 GNB3 ASPN EPHB2 ST3GAL1 SYT4 DPY30 MRPS2 ABCG1 GPC1 RAD21 CCNH TCF4 ZNF587 DNAJC15 YKT6 ENC1 TK1 SYP PFKP COA6 ADORA2A CXCR4 OTUD7B CAMSAP2 DHX15 SERPINE2 BNIP3 KARS1 FASN CDC20 KRT4 MINDY1 CERT1 SNRPB MAPKAPK3 CASP8 RRP1B RPIA GPATCH8 NISCH CYP2D6 SNAI2 ARHGEF9 ATRAID MBOAT7 PRKX RAI14 ICE1 TGFB2 LDHA CERK PLEKHA7 SOCS2 CBX4 EEF2K KEAP1 DNMT1 NR1D1 P2RX3 ZNF318 KCNJ18 SLC2A3 NOLC1 TAF9 G3BP2 GAGE2A SHCBP1 GAS2 CDK6 LOXL1 XRCC5 PPP1R17 HLA-DRB4 BID EPHA7 MEFV CPNE3 COASY NOTCH3 RPL19 RAD50 RPL4 GABRB3 ASF1B CTSS GSN RPS10 GIMAP1-GIMAP5 PAPSS1 PUF60 BRCA1 CSNK2A2 ZNF274 RPS27L BUB1 G3BP1 PLA2G15 SLC6A8 ARID4B TRIB1 AKAP8L CLDN20 XCL1 GNA11 TUBB2A SMARCA4 RFC5 DAPK1 RAB6C STEEP1 NENF IGFBP4 TMX1 FMO1 TCL1A JADE2 GRIN2C UBE2A ARSG EGR1 CMSS1 GSTM3 REL IFITM3 EIF3K MNAT1 CBR1 TRAK2 GPR171 CHRNA4 THEM4 SYK MRE11 AQP1 DRD2 RPL32 SPOPL CTNNAL1 LUM DCUN1D4 SLC6A3 GRIN2D KRT14 SLBP HSPA6 PRDX2 GRB14 MRPL12 CD14 OTX2 ANGPTL4 XBP1 PTTG1 VPS4B CLDN5 GSR KRT15 ESR1 VAT1 SULT1C2 SLC13A5 MRPS16 ATF5 EIF2B1 TM9SF3 PIERCE1 DHCR7 ZP3 CDK1 TRAF1 ARHGEF12 IL4R FAS ATF1 PODXL HSP90AA1 ACHE ATF6 RAD54L MAPK1 DLL4 ATM CDK7 PCDH8 TOPBP1 CIAO2A UBQLN2 PAK4 TMEM14C SSBP2 CLEC4A SLFN12 PAXIP1 MAST2 ARHGEF2 ADI1 SNX6 RUFY3 HEXB IRS1 SNCA CCN4 BIRC6 TMC7 RNASE1 COL12A1 RUMY1 FLNA DDX42 COG7 MLEC MEX3B SMIM15 SAT1 DECR1 CYP1A1 NCAN CENPE NIT1 STUB1 CRY1 H2BC14 EPHA3 RUVBL1 GRIN2A CHMP6 HLA-G CSNK1E CMPK2 CENPA EXOSC5 RRM2B UHRF1 DDC MVP STAT3 CLK1 SSB PINK1 RNPC3 UBA3 ATP2C1 KHDC4 PPOX TIMELESS TGOLN2 UGT1A3 DMTF1 PSMD9 RGCC SPMIP6 ELF3 SEC11A LDLR EXOSC8 HLA-B SLC2A6 GPX1 CYP2A7 DNAJB6 OAS1 IRF7 GUCY1A1 CANT1 STXBP1 UBE2J1 GARRE1 PIGF MT1M CYP2C19 PFKL PECAM1 CACNA1A PPARD PTK2 GIMAP4 EVL TWF2 MTHFD2 CREG1 NME2 ATAD2 RAE1 MSH6 CYP26B1 CRP INPP1 KIF18A SRC JAK2 NUSAP1 SLC35A5 UBR7 RPL29 HSPA2 HAT1 CASP3 ANP32E PSMA4 LSS GGH ADGRG1 DPM2 CTH ZNG1F MAPKAPK5 PAK1 CD55 TUBB6 LMOD1 EPHX2 NDUFA1 MRPL19 RAP1GAP ZMYM2 ZMIZ1 XPO7 CYP4F2 SKA1 PPP1R15A PLCB3 ABCB11 CLTB DCK FLRT2 ITGB5 TXNDC9 CDC25B SLC25A13 MTF2 HLA-DMB HDGFL3 FGF7 IKBIP PCDHAC2 SNRPG GOT1 ECH1 FOSL1 CIAPIN1 POLG2 POPDC3 TARBP1 ITFG1 CARS1 EIF4B VEGFA PTPRCAP ACTG2 IRAK2 DLL1 IFRD1 COL6A3 RBM15B CHEK1 RBM12B HECTD2 NTRK1 RPL36A MAP1LC3A PAX3 RRM1 VPS72 SLC17A7 PIGB DMAC2L GRB10 PRAF2 PSMD12 ADCY1 BAX PCNA CDKN3 AHSP BRD3 ZNG1A TMCO1 KAT6A POC1B-GALNT4 DDX10 MSRA FCGR2B DDIT3 RPS6KA1 KNL1 CRK PEG10 BMP5 EIF1AX SHB PHGDH GSTZ1 EXT1 GSTA1 FBXO11 TIAM1 PTX3 COG2 ACBD3 TMED10 NLRX1 NUP50 ACTN2 TXNDC5 FOXM1 EIF4G1 ATF4 CAT LRRFIP2 VPS28 FLRT3 SMARCD2 DSG2 PSME3 OSTC GUSB ANXA8L1 GSTA5 TIGAR PRSS8 PPIA IL13RA1 SEC62 SLC7A5 EEF1G CDH11 SRP72 COL4A1 PAF1 STAT4 ARNT ACOT9 TMEM128 FBL RAB27A BEX3 ALAS2 KRT17 MYL1 ZNG1E CITED2 GLUD1 HDAC6 MAFG FOXO4 ADGRE5 CASP2 VPS37B KLRC2 ANXA5 PCMT1 PCLAF ACAT2 SCYL3 TJP1 GUCY1B1 GEN1 FSHB NRCAM AIFM2 G6PD PGM1 PIK3C2B RELN GSTM2 BRPF3 AHRR MAP2 MTAP SRM PDCD6IP PGA5 CREM CHIC2 PTK2B ASTN2 EBNA1BP2 ISL1 TIMM23B MDM2 TOMM20 AKAP8 CLK2 GFOD1 CENPF SMAP1 PRKCB LRCH4 CEBPD AR DRAP1 ARL4D CSNK1A1 ELOVL6 ERO1A GGT1 HBD NOS3 AKR7A2 CXCL12 KLHDC2 CENPH ANKRD36B TSG101 TCEAL9 GOLT1B TF NCBP2 GLUL BMF NUP62 ARPP19 GREB1 PSMD2 COL10A1 CRYZ OXSR1 PXMP2 SMAD1 SNRPD3 NFE2L3 ELP1 DEFA1B LYNX1 OPN3 FDPS ZFAND1 RPN1 HADHA NRAS MRPS6 YWHAB ACE RASA1 LMNB1 RPL3 ANXA2 UGT1A9 RRP8 ATF6B PTPN6 FUT1 HSPA9 RNASE4 SEMA6D RNPS1 NOP58 RRAD AMER1 GABBR1 RUNX1 NCAPH HLA-E FEZ2 HSPA5 LILRA6 HLA-DMA ST3GAL5 KLF5 ALAS1 DYRK3 MTHFD1 SUMF1 GTF2E2 GADD45B MMP9 RNASEH2A FZD2 PEX11A HSPB1 MCM7 CYP2B6 UGT2B7 CLEC7A PPIC SPAG7 TBC1D30 UCHL1 TSKU TRAT1 DNAJB9 EMG1 ORM2 SLC1A2 ETS1 ZNF180 SQOR BTK GLOD4 MACF1 POLR2I PSEN1 ZDHHC16 RPL11 PMAIP1 TIMM9 SGCB WIPF2 TPX2 CCDC86 STX1A VGLL1 MYL4 DCTD TUT7 KITLG EXOSC4 ZNF682 LRRC3B H3C4 UBE2L6 SLC17A6 PHKB LPIN3 LYRM1 TERF2IP SMC4 BNIP3L PDLIM1 PGAM1 NR1H3 LAMC2 CHAC2 LPAR2 CS SGCE ADIRF PFKFB4 COL3A1 RPL6 ELMOD1 AGL MSH2 LSM1 AURKA TRAP1 ESPL1 TALDO1 DOCK2 IKBKB KIAA0753 AP2B1 PRKACB PEG3 KCTD5 BIN2 ANLN BTG3 LCE1E EDEM1 FLAD1 YME1L1 MAT2A MAP1LC3B CCNC GIN1 NEFL HCAR3 HSPE1 GIMAP7 SCRN1 BZW2 EIF2S2 H2AC8 COPZ1 MAN2B1 DLD FKBP5 BAK1 IARS2 PRUNE2 MKNK1 CHMP2B ISG15 CCDC92 KIF5C CYP2A6 STEAP1 PTPN1 RANBP2 SRSF2 NOP56 NCK1 COL2A1 AMZ2 KCNF1 NUP37 STRBP TRUB2 VDAC1 GPHRA NOL11 MAGEA12 FPR1 TMEM45A OAZ1 LIPA ANKRD26 RASSF5 ADH1A RPP40 GDPD3 TM7SF3 RSU1 PTPRK TAPBP NOSIP HEATR1 RPS20 GRWD1 PRKACA VRK1 PAX6 GSTA4 MEF2C ATP1A2 TIMP2 DNM1 S100A4 DDR1 SIRPG NNMT ERBB2 PRELID3B CREBBP COPB2 SH3BGRL3 KIT PSMB3 SOX4 RPL7L1 SRXN1 CASP9 TSPAN1 IFI30 PLSCR1 RNF167 MYO18A LILRB2 PDHX TTC4 CYP2A13 IL15 CARD16 ITPKC GRIK4 PPARGC1A NDUFV2 RPL13A MYBL1 PPARA SGK2 RAB4A SRSF10 PCCB EIF3D TBC1D9B CDT1 MSI2 ERO1B C1QB SLC37A4 MRPL40 MCM3 GMNN PHKA1 PHLDA1 ID2 MTMR2 KHDRBS3 APOL3 MELK CASC3 RHOB CNTN1 ZRANB2 GNMT ALDH3A2 ADIPOQ FKBP1A CCL24 IPO5 XIAP ELAVL3 GNB1 C5 BMP15 MRPL15 GCLC CDH5 FDFT1 DERA EGF BDNF TESK1 UBE2Q2 CYCS UBE3B B2M XCL2 SPAG5 ADO TMEM65 EIF5 FIRRM DENND2D STAMBP DEPDC1 PRKAB2 MBNL1 PLEKHM1 STMN1 SRD5A1 CCNF GPI HACD3 IDI1 UGT2A3 CALM3 TXNRD2 NAIP MMP2 H1-4 GET1 LSM5 GRM4 MRPL58 VDAC2 CPSF4 SEMA3A CTTNBP2 CA1 CHUK PPM1E WDR3 PHF5A MCOLN1 DTL NSG1 DFFB RPA2 TIMM17B PPP2R1A JKAMP REEP5 SQSTM1 FIG4 PLIN2 TNIP1 LGMN TSEN2 ECD CDK2 HMGCR NOTCH2 SLC35A1 ITGA1 VAMP7 CCL14 TFAM PDIA5 CCND2 IFNA1 ETNK1 DNAJA3 DUSP14 PRKG1 EIF3A IL23A CACNA1B CLTC LHX2 PKIG RHEB B4GALT5 PLA2G4A MAD2L1 SCP2 ZNF589 IGF2BP2 ATP11B ARIH2 ANXA7 STIMATE HS2ST1 H2AC19 CPOX ELOC GCNT3 CCNB2 KAT2B STOML2 SIX3 GTF2A2 UTP14A ASCL1 TCTA KIF11 SATB1 HSPA13 ADAM12 HPN CIRBP GAPDH CCN2 NFE2L2 COL8A2 DEFB4A SEC23A INHBE PSENEN POP4 COX8A TNFRSF21 SLC18A2 CCNB1 PSIP1 HES5 DDX60 IPO13 SGO2 USP18 KIF20A CTSG HCK CDCA4 FGF2 SOCS1 STK25 XRN2 HSP90AB1 BCL2L2 SEMA4B SPR USP22 NAMPT TFDP1 SPTLC1 CNPY2 KRT18 ITGA4 NCAPD2 PFN1 HSP90B1 B3GAT1 BTG2 KCTD9 LAMP3 RBM20 WDR12 GOLGA2 NAA20 SMAD5 MBTPS1 CIAO3 CPSF4L VKORC1 OLFML2B PPM1L KRT7 TGFB1 DCN RPS25 ELAC2 CD320 ZNF217 WNT5A INA MDH1 SLC25A4 CD52 ZNF165 DDIAS LSM2 POLR1C SPDEF LAMP1 HADH EEA1 RBKS HLA-DQA1 TP53I3 COXFA4 NUCB2 CHRNB2 RPS5 PANK3 MAP4K4 TM4SF4 RPL15 ORC4 RTN2 MRPL53 TLCD3A NIPSNAP1 CNOT4 ASAH1 UBE2K SLC25A6 CFH PRSS3 BIRC2 ATP6V1B1 KDM3A IFI44L CDCA7 NPC1 PITPNA PBK GABPB1 ILF2 CR1L STK10 PPP1CC NPTX2 VAV3 MPDZ UBE2C CTNNB1 UQCRFS1 GNAI1 EXO1 PRPF4 NUP88 TIPARP SULF1 TMEM126A P4HA2 MIF BANF1 ZWINT CXCL3 DNAJB14 YWHAZ STAR MYCBP AMIGO1 PAIP1 CYP4A22 RPLP0 EBF3 DPP10 S100A13 DDB2 FBXO21 C1D ATG3 BLMH APP KDM5B LCK EPN2 GLDC LAP3 EMX1 NUDT5 SNURF KLRK1 HCST POLB GNAI2 MTF1 RAD51AP1 COMT ATP1B1 RGS2 DHX29 ARHGAP9 NPDC1 CLPX LRRC41 RPS18 ASF1A GNA15 P2RY13 SP110 LIMS4 ETFB FRS2 NCR3LG1 PEX3 RFC2 RPS27A SUMO1 PI4KA C2CD5 TMBIM6 PLK3 CBLB PGRMC1 GINS3 ITPR2 COL16A1 GGCX CCL2 UBE2G1 SLC30A1 HSPA1B PIK3R3 ACAT1 CYP19A1 TBX2 SLC1A4 MORN2 BBOX1 RACGAP1 PSME2 NR2F6 KDM5A MET SPRR1B NES PSMA1 IER2 RPL35 PSMC6 ASB3 ZEB2 RBM34 HMBS RGR FZD1 FTL RPL28 ASNS NCK2 RPL36 HES1 H2AC11 GJA1 CXCL8 ACTA1 MZB1 RARA MAP1B SCARA3 FSD1 DCX MPEG1 CD3D CHMP4A LYPLA1 B4GALT2 MBD4 FOLH1 H1-2 SPANXA2 AARS1 RAB1A GBP1 PPIL1 NRXN1 MAP3K4 FN1 SESN2 SKP1 MOK EIF3E PPP2CA NQO1 BECN1 H2AZ2 PGM3 TES SLC51B NVL SORBS3 APOC1 FAIM B4GALT1 HSPD1 UFM1 RPA3 NSA2 CYP3A4 MT1F CHST11 TTC17 OGA ANK1 FBXO22 PSMD8 SRP9 C2CD2 ACTN1 MED12 ACTA2 POMZP3 CDH2 METTL2A PSMF1 BCAT1 TACC3 CLU TPPP3 NPTX1 GRN CEBPA EPB42 CYP4A11 PRKCD PRKAR1A PPCS DLGAP5 CNPY3 RGPD2 ABCC5 SLC35B1 PSMG1 SLC71A1 ACD CYP2C18 PIK3CA HMG20B RPAP3 CTPS1 POLR2H PIN1 PGF H1-0 FAM174A ITGB1BP1 WASF3 TUBB2B DNA2 PRKAA1 PIK3R1 NRG1 LHCGR CREBRF PUS7 ONECUT1 PRDM10 S100A2 LMNA NFKBIA TUBA1B SLC3A2 MS4A1 BRMS1L DIPK1A SPRED2 PRL KRT81 TGFBR2 NFKBIZ WIPI1 FABP4 FSAF1 GNAS PIGP FASTKD5 HLA-A RGPD1 FCER1G PPM1D TPBG ATP5MK NCBP1 CKS1B SLC27A1 MITF RBFOX3 USP14 DHFR OST4 HHIP CES1 CDH1 ENO2 E2F8 SLC7A11 PDE4C GATA2 TXNL4B CD58 VIM ISOC1 TRIB3 PRR7 PSAT1 GAP43 IARS1 SRPX ETF1 PNKP RIPK1 PCK1 LRP1 H3C10 TAGLN PAFAH1B3 MAPK3 FGFR2 COG4 IKZF1 INSIG1 TOPORS MDK STC1 TUBG1 TFF1 GPS1 B4GAT1 KIF23 KYAT3 BCL2 ZNF469 ZBTB41 CDK5 NIPSNAP3A KIFBP GNAQ FAM20B PARP1 ACTL6A RAB21 PRKAG1 SV2A POLR2K CORO1A ATP5PF MX1 ABCC2 OLR1 MAP2K5 ME2 ATP6V1D NUS1 TPR TPI1 MCM2 CDC16 GPR183 TBP MYC MMP1 NDRG1 EEF2 USO1 RNMT MT-ND6 SCARB1 TIMP1 CYBRD1 STEAP4 MAGEA6 PLSCR3 SRSF9 NUDCD3 PACSIN3 PRKDC CASP10 CDH10 SCAND1 S100A14 FAH BCAT2 MAPK1IP1L BOD1 MDH2 ACADVL AURKB PAICS LPGAT1 NCAM1 IDE PTPRF GTPBP8 PIK3C2A KCNK1 STMN2 SNRPA RNF19B CEBPZ AHSA1 KTN1 GDNF LEF1 CASP4 RPS13 CIT EI24 LAT FBXL12 RAD51C GFUS ICMT SLC11A2 KNSTRN UBE2V2 PLAGL1 NRG2 E2F1 RBM6 MED1 SLK SLC25A14 PLEKHJ1 SMAD3 ENOSF1 MTNR1A MYL12A ETV1 UBE2T CXCL14 DUSP1 WASHC5 HSPA1A CAPS IFI6 ABCA1 SELENOW ABHD6 NUP85 CYC1 GADD45G MCM10 ATP11C CYP39A1 CNN3 P4HTM NR3C1 TTK AATF USH1C RAC2 GABARAPL1 TRAF6 AMDHD2 ANGPTL2 NFKBIE CCNG2 NDC80 NFIL3 ABCB1 KLHL9 SLC5A5 SLC75A1 ADAM8 CEP55 IFNAR1 TXLNA RRS1 GPR18 GNS RRM2 MYBL2 HTATSF1 SBSPON ABCC3 IGFBP2 TIMM22 PLK1 H2AX SIX1 FSTL1 PIP4K2B MORF4L2 SULT1A1 JAML BIRC5 TCF19 FLT1 ZNF586 DNM1L MBNL2 MCL1 POU4F2 VAMP2 HLA-DPB1 WARS1 MAPT PDHA1 EMX2 TM9SF2 CYP3A7-CYP3A51P ENOPH1 MAPKAPK2 HSD17B8 ZNF451 TERT CAMK2B AQP4 DNAJB1 USP6NL ZDHHC6 COQ5 CHP1 CISD1 DCP1B TRPV1 LAMA3 GGT5 JMJD6 LEPROTL1 NEIL3 GIMAP8 ATP6V1F GAGE1 ARF4 DEPDC1B C6orf62 TATDN2 HYOU1 CETN3 MXRA5 COX6C POU5F1 PIK3C3 CDH7 HIKESHI AIFM1 KLK2 PCDHA6 SLC5A6 MAGI1 NNT CCT5 CAST IQGAP1 CDK13 SNX7 CRELD2 MCM4 NDUFV3 CREB1 P4HB KLHL21 SLC35F2 STAP2 RUMY3 SOX9 FURIN CT45A6 ABCB6 NEUROG2 CDK19 CDCA8 COL1A2 NAT2 GPHRB LHB CCNE2 HIF1A RPL7A SYNGR3 INPP4B SLC26A3 ATF3 ABL1 GSK3A FUT4 ZNF260 CEL OPHN1 TBC1D10C SDK2 BAG3 SPCS2 SKIC2 ECI1 PMM2 COL4A2 MAFF GNAI3 PDXP AK3 IFNGR1 BCL3 CSRNP1 NR4A3 CGA CDKN1B ABCF3 RABGGTB PTPN12 CLSTN1 SH3GLB1 VBP1 AGXT2 CDC45 NUP107 DUSP6 DLAT DACH1 HDAC2 CTNND1 SLIT2 ZFAND2A H2BC13 FBXO7 NCOA3 NAA50 ATP6V0B APBB2 PSMD4 NUP133 RPL9 CCL11 CENPK EPS15 UQCRQ ROCK1 NR5A1 ALDH8A1 ATG4C PKIB CYP24A1 AEN FOS CDC42 ATP1A1 ERBB3 COQ8A CCND3 PHLDA3 HMOX1 CTSB NUDT9 NPEPL1 RFC3 RPL26 DDR2 ROPN1L ORC1 IGF1R EIF4EBP1 SENP6 ATP5F1C JAK1 RELB IFITM1 H2BC9 F13A1 BCL2L13 NHLH1 BCL2L11 GDPD5 L1CAM TRAM2 AMY1A ALG8 SEL1L ZNF555 ESR2 DBNDD2 FBXO5 CRTAM RNH1 HS6ST2 H2BC21 AKR1C3 ETFA FPGT PLIN1 TNFSF13 SEMA6A ZW10 DCC CFHR1 BLCAP ALDH9A1 GSK3B CCDC85B PDIA6 UBB PRDX1 CYP2C9 H2BC3 SYNE2 FERMT2 TOP2A MCEMP1 PLP2 HSD11B2 GXYLT1 ALDH7A1 RPP38 INTS3 CHEK2 PRKAB1 CIB1 GALNT3 VWF BAAT KIF13A USP7 PRR11 ANO10 MPC2 HSPBAP1 TMEM109 GALE MED24 POLE2 ADSL EGFR ZAP70 BPHL TCEAL4 ABHD4 CASK RFPL3 FKBP4 ARIH1 DMRTA1 CCNA1 IL4 ARNT2 HSD3B1 NEUROD1 PSMD10 PSMC1 MT1E HSPA4 RPS3 KLHL24 SDC1
